Source: Rummagene, which extracts columns of genes from supplementary tables. Genes are given as human symbols even where the study used another organism, and not in the table's order.

Genes (1036): RAB3GAP2, KNL1, BOD1L1, RPS25, PRDX1, UBE4A, AP3D1, FHL1, RPS19, EXOC3, DYNC1H1, RBMX2, VRK2, PRDX3, PPP6R3, RAB10, C1orf198, ZC3HAV1, NUDC, RPS8, DYNC2I1, RPS29, SLC4A7, PC, ATP1A1, MXRA7, SSR1, FLNC, MICU2, GGA3, RPL38, H4C1, EIF3A, ANKRD26, DDHD2, PPIB, SEMA4C, GPATCH8, TACC1, HYOU1, MTARC1, MYO10, FAM91A1, RPL34, CHD6, HSP90AA1, RAB1A, ARL6IP4, ATP5F1B, ETFA, BNIP3L, TMEM131L, SAR1B, RAI14, PRPF6, YWHAE, DSP, SNRNP200, LARS1, KDM3B, ARHGAP1, CWF19L2, PHKA1, DSG2, LRBA, KSR1, DOCK7, AGAP3, NFXL1, SART1, WDR6, GOLGB1, DZIP3, LRPPRC, AURKAIP1, H2AC14, ANKLE2, BCR, DHX16, MAGED1, INPP5F, ELP1, PRXL2A, SLC25A13, EIF2AK3, PIKFYVE, PHLDB3, CEP97, UNC13B, CDC42, RPL19, STEEP1, XIAP, SGO2, HK1, AHSA1, MLX, HNRNPH1, HNRNPD, RAB29, CBARP, RPL23A, CANX, DDX3X, RHOT1, PEX3, SLC1A3, TAGLN2, ANXA1, CLCC1, MAVS, TIMM50, NCK1, SEC24B, RPL24, MRPS12, GTF2H1, TRIP11, LUC7L3, EFHD2, DAXX, RAB3GAP1, SMARCA4, MDH2, PRUNE1, WDR41, SPRR3, ZBTB1, EIF4B, AKAP9, APC, CCDC47, RPL3, LUC7L2, RAPGEF6, H1-5, OGT, ATAD3A, LTV1, UPF1, TEX2, PDLIM5, KIF4A, SON, RPN1, RPL21, DNMBP, FANCI, CNP, DIAPH3, CTPS1, LIMD1, INF2, TNRC6B, ARL6IP5, CHMP4B, RPL14, PHF8, MICU1, CFAP36, EHBP1, USP15, MTFR1, PRDX4, PKN2, MCL1, DLGAP5, RANGAP1, PCNP, PLEKHA1, CRKL, PGRMC2, PDCL, DNAJC16, RABL3, ACTG1, AMER1, IMMT, CDC42BPA, PLCH1, BCL2L13, HACD3, KTN1, PELO, VCL, HSP90B1, SH3PXD2B, PRPF40A, CCT8, EEF1G, ATPAF1, RPS3A, STRAP, RABGEF1, SNX9, UBIAD1, ACACB, NOM1, COIL, GTPBP4, TAB2, TOMM22, ASCC3, UTP20, DDX10, PGAM5, ROCK2, RPS12, HSPA4L, SMC1A, YEATS2, CHMP5, RPS20, DNA2, PYGL, RPS9, CCDC88A, ALS2, RPL13, NUP214, CKAP5, NAP1L4, SNAP47, EMD, TLN1, SGPL1, NKTR, GART, IARS2, HNRNPU, FRG1, RPS16, NDUFAF2, APBB1, STAT3, UBXN4, TBC1D4, RAB8A, SNAP29, DBNL, RALBP1, NISCH, LRRC59, STIM1, YWHAQ, TRIO, NDC1, RAB11FIP1, CNN2, CYFIP2, DVL3, CFL1, RASAL2, CLMN, TJP1, LBR, CDK5RAP2, LYAR, RHOA, EGFR, OSBPL6, RPL36A, SLC6A8, TYK2, MYO9B, LRRFIP1, NUFIP1, IGF2R, DDX41, ALDH1L2, UTRN, GOLGA3, BIRC6, RPS15A, RBM25, NPLOC4, PFN1, NKAPD1, SYAP1, RANBP1, WDR3, RPL32, RNF123, PNPLA6, EXOC4, MYH9, N4BP1, ARHGAP35, LIN54, RRBP1, NUMA1, HUWE1, PDXDC1, RAB3D, SSRP1, NBR1, TTF2, SMAP1, SEC63, PLS3, EIF4G1, CBL, GTF3C1, GEMIN5, EIF4G3, RRP1, PI4KA, SDAD1, DHX15, HSPA8, UBAP2L, LAS1L, PEX1, EGLN1, RAB21, ATP5F1A, RAB2A, METTL13, PHGDH, TNIK, AHCTF1, RPL7, HCFC1, SPICE1, TBC1D10B, SLC25A46, CPSF3, PAM16, VBP1, RPS26, SYNJ1, TIPRL, NAP1L1, SCRIB, ACSL3, WWOX, PDLIM7, SMC4, TXNL1, RALGAPA1, ABCD3, RPL28, GIGYF2, DVL1, STK38, ZW10, AASDHPPT, SLC33A1, MSH6, HSPA1B, PICALM, LRRC40, MTMR3, TIMMDC1, SLC30A1, VPS51, PTPN11, CALD1, RSBN1L, SPAG9, CDKAL1, ZC3H7A, MYO6, MRE11, TP53BP2, GAK, EIF3B, C2CD5, YKT6, AGAP1, PIK3C2B, PRPF8, LYPLA2, ARMCX3, TPD52L2, ARPIN, EZR, RAP2C, TCP1, TTK, AGFG1, DNAJB6, ESYT1, PCNT, EXD2, CTNND1, DST, IRS4, PPIG, SMG7, SIN3B, ANKS1A, CPT1A, COXFA4, RAB11B, TANC1, GULP1, PPFIA1, RSBN1, ABCF2, ERCC6L, CEP350, DNAJC1, PRSS3, CHD2, NOC3L, DRG1, MAP7D3, TMEM135, SOS1, PLEKHG4, CEP170, CDV3, WNK1, CDCA3, TUFM, KIF5B, FLNB, YTHDC2, MYO9A, SLK, OSBPL8, EIF4H, CKB, RAB11FIP2, SLC19A1, ELAC2, COPG2, MDN1, ARFIP1, CACYBP, JPH1, SEC61A1, PCK2, PCCA, CHD7, BAX, FNDC3A, EIF5, ARHGAP32, BPTF, BUB1B, FBXL4, LNPEP, PDLIM1, RPS24, AAMDC, RIOK1, SUGT1, RPL22, VPS13B, TANGO6, EPB41L2, MTHFD1L, TPR, NUCLEOLIN, IPO9, NCAPH, HBS1L, INPPL1, TUT7, IPO5, DDX18, SUCLG1, WARS1, SNX1, UACA, ITGB1, XPO1, RAB7A, HELZ, C1orf35, AHNAK2, TBR1, PDIA6, FAU, ASPH, SMCR8, FASN, PLEKHF1, EXOC2, MYO1E, TOX4, MTDH, AGTPBP1, GDAP1, CLINT1, DNM1L, H1-0, TMEM87A, FAR1, TOMM70, DCD, VEZT, RBSN, GAPDH, TJP2, RAB5A, RPAP3, MCM3, TUBB4B, NME2, CSTPP1, H3C1, UBE2M, NOP16, WDR44, DDX47, DHX9, BSDC1, CEP192, ATG3, RANBP2, XPO5, PTPN23, RRP1B, KEAP1, TMF1, RIF1, UPF3B, ZMYM1, RAB9A, NEK9, PRRC2C, ASNS, ERAL1, CDK12, NUDT5, SURF6, SLC25A5, OCRL, PEAK1, VAMP3, EPRS1, NOP9, GPATCH4, EIF4A1, U2SURP, HK2, CENPF, HLCS, SERBP1, AARS1, AFDN, AKAP1, NUP88, HGS, PHLDB2, TES, SEC16A, FAF2, STT3B, OGA, POLR2A, DDX17, VPS13A, NOL9, ARCN1, JAK1, PHF6, HSPA5, SPAG5, PPIA, EEF2, C11orf98, MFF, RPS21, UFL1, NME1, SYNE1, STX5, PLIN3, POLD1, SLC25A3, TUBA1A, TMX1, CHMP7, BNIP3, RARS1, EIF5B, RPL6, AP2B1, MTFR2, RPL4, RTN4, RPL36, SNRPE, SLC38A1, TSC1, CHD8, GCC2, SCYL1, ATG2B, AKAP12, CYB5R1, GPRASP2, KIF7, ERC1, SRRM2, NEK4, PSEN1, OLA1, CIAPIN1, HMOX2, NKAP, ATXN2L, MCM4, TSC2, ANKHD1, RPL35, ABCF1, ALDH1B1, RAB23, NSFL1C, CISD2, EIF4G2, TDRKH, RNASEL, PIP5K1A, ESF1, MCCC2, SLC6A15, NUP153, LDHA, RPL31, ATP2A2, UNC45A, VDAC2, GRK2, IGF2BP1, NPM1, NOL7, SH3GL1, THOC2, IPO7, UBAP2, ANKRD17, RBM26, TMEM109, S100A8, FUNDC2, PPP1R12A, ARMC10, IRAK1, MAOA, ATP2B1, MTHFD1, SRRM1, NDUFA8, ELP4, SFSWAP, LEMD3, PIK3C2A, TMEM33, TAOK2, GNL3L, ALG13, ZNF281, DGKE, EBNA1BP2, RPS3, ARGLU1, STMN2, HDAC5, ADAMTS1, VCPIP1, TCERG1, FHOD1, DYNC2I2, PEX14, RNF213, SLC3A2, CASKIN2, PTK2, EPB41L5, MRPL34, DHCR7, PDZD8, TBL2, MRPL14, PFAS, ATP5F1C, MUC19, DDX52, PHB2, NAV1, RPL27A, EPB41L3, GOLGA5, PLS1, TBC1D5, RAB24, MYCBP2, OSBPL3, DDX54, DDX27, PLD6, ARHGEF12, MTFR1L, POLR2B, RPS14, MIGA1, RPL18, RAPH1, ACBD5, WIPI2, RAB6A, ARL1, YTHDF2, FKBP4, PDLIM4, CAD, ARFGAP3, PAPOLA, SPCS2, ARRB2, ZNF598, KIF16B, ECD, RABL6, AFG3L2, SLITRK5, NUMBL, ACSL4, NSA2, MAP4, PPP1CC, C19orf53, NOP58, FERMT2, GNL3, CBR1, SLC1A5, TOP1, PEX19, CRYBG3, PIP, USP30, XPOT, NTPCR, PES1, TIMM44, RPS23, SRP68, RPAP2, MAP1B, TBC1D2B, ITGB6, SEC62, CYB5B, ZNF512, JMJD1C, SAP30BP, RPL26L1, RANBP3, WASHC2A, BOP1, PRKCH, LDHB, MTMR1, RAN, LRRC57, POLD3, PRP4K, TBC1D9B, BCAS3, H1-2, TUBB, RHEB, RRP12, USP32, SEC23IP, EIF5A, VPS13C, GOLGA2, TMA16, C9orf72, COG3, CORO1B, COPA, RPL23, RPS2, ADD1, GCN1, CHMP2B, RPL26, PREB, PALD1, CISD1, CCDC59, UBE2O, PRKDC, VCP, RBM39, RUVBL1, ANXA2, MPRIP, PDIA3, STBD1, RPL37A, LUZP1, BBX, SRPRA, CDC37, STIP1, ANKRD11, AAK1, PASK, TXN, CHD4, MTR, LARP4, KPNA2, PABPC1, SCYL2, ITSN2, HSP90AB1, RAB11FIP5, PIK3R4, RPS6, RPL8, RPS13, NCAPG2, ARHGEF40, RPL29, MRTFB, SNX4, EPS15, CD2AP, CYB5A, KIAA1671, STAT1, DHX29, RPS27A, MTARC2, CTTN, MIA3, TANC2, TGM3, TRAK1, WDR77, DPYSL4, KPNB1, CKAP4, VPS13D, MYO19, LYZ, PRDX2, DDX24, SMC2, ACAT1, MAGED2, OSBPL9, RAD50, FKBP8, CHERP, GOLGA4, RPS27L, ARF1, FLNA, DVL2, RPL10, H1-10, LONP1, ENO1, RAPGEF2, PTDSS1, NAT10, HM13, G3BP1, CCDC43, CRK, MTX3, NRDE2, CNN3, CPD, SND1, ALMS1, VAPB, MYBBP1A, SH3D19, HEATR3, CAMSAP2, TTC1, ACBD3, NCAPG, PRKD3, COPG1, RPS11, ROCK1, IFIT5, JUP, CSDE1, MIEF1, PCBP1, CSNK1E, PKM, CIP2A, LARP4B, CEP78, PAICS, PARP1, DBN1, HSPA9, NOP56, RPL37, TTF1, PRKAR2A, RPL17, PCBP2, SCAF1, HDLBP, BRAP, CAAP1, TCOF1, USO1, SLC30A9, GPRIN1, LTN1, TTC3, MARCKS, RPL27, RCC2, CYLD, NUMB, HSPD1, TMPO, DOCK6, PRKCD, PDCD5, SEC61B, TBC1D15, CPNE8, AIFM1, GORASP2, PEX11B, OCIAD1, MTMR6, RPS18, AVL9, SBF1, SMAP2, MAP4K4, EFL1, RBFA, USP9X, AHNAK, STMN1, SLC7A5, SLIT2, DNAJB1, FAM114A2, WDR11, MARCKSL1, LRTM3, GPAM, NUP155, FANCD2, IGBP1, TTC28, ASPM, AGK, TOMM20, RABGAP1, RPS4X, MACF1, KNOP1, AMOT, NEK1, FAM135A, NASP, SF3B1, RPL11, LARP1, RHOT2, SEC24A, AKAP17A, RPS5, EPS15L1, ZCCHC17, FMNL3, RNF214, EIF4ENIF1, ZYX, H1-4, TFRC, TUBA1B, HAUS6, PTPN13, HSPA6, KIF11, MTX2, RABEP1, KIF14, MCCC1, NCAPD3, IQSEC1, EPB41, HNRNPK, SLC12A2, RPL36AL, PEX13, ZC3H11A, ELOA, SRP9, EEFSEC, RACK1, FEM1B, ESYT2, USP10, ALDH3A2, CHML, ARFGAP1, UBA1, PLA2G4A, NACA, CENPE, GNL2, SPART, FTSJ3, PTPN1, DENND4C, RPS27, TOR1AIP1, NOC2L, GAPVD1, GARRE1, OSBPL11, SYNE2, ACACA, CNOT1, LETM1, HELLS, HSPH1, XRN1, BTAF1
Column: elife-45916-supp3.xlsx-Rab5_SN-Gene_NAME

Genes (861): RRP12, RPL10, LBR, HSD17B12, VAMP3, RPS14, RBFA, RNF214, PRR11, NONO, RPL23A, RPL36A, MCCC2, SEC63, RRP1B, CPT1A, EPS15, DHX15, RUVBL1, ASCC3, CEP78, LYZ, SNAP47, CISD2, ZNF207, XPO5, ACBD3, SLC3A2, TAOK2, SART1, PRKAR2A, SCAF1, DBNL, RPS5, IGF2R, RPL32, RPAP3, CIP2A, DYNC1H1, MAP4K4, FAU, VPS13A, CD2AP, RPL21, MTMR6, ANK3, RPS16, CISD1, TDRKH, TRIP11, GCC2, CNN3, USP30, MRPS12, DDX39A, TMF1, TMPO, TCP1, FAM135A, ARHGEF10, CTPS1, CKAP4, FMNL3, EFHD2, ABCD3, STT3B, CDK5RAP2, TOR1AIP1, MYBBP1A, KIDINS220, ABCF1, SLC25A3, CENPE, RPS3A, SLC25A1, DAXX, SSR4, RPL18, USP16, GTF3C1, RABGAP1L, PPIG, GPATCH4, CKAP5, MARCKS, ZC3H7A, AHCTF1, CANX, GOLGA3, MIA3, CYB5R1, OXR1, ITSN2, PHF6, CSDE1, PDXDC1, SLU7, ALDH3A2, RBM25, NKAP, HUWE1, STEEP1, MFF, EVI5, CHMP5, MAP4, PTRH2, FLNB, SRPRB, RANBP3, HAUS6, AURKAIP1, TAGLN2, EIF3A, BICD1, COPG2, WWOX, METTL13, RAB7A, SMC1A, LEMD3, CHD6, RALGAPA1, CNOT1, GAPVD1, DDX27, NRDE2, RPL36, ZFYVE16, ARPIN, MTHFD1L, SCYL2, TMEM87A, PRPF6, RAB3GAP2, RPL35, TAB2, PES1, MAP7D3, AP3D1, DYNC2I1, DENND5A, MTMR2, BPTF, PARP1, U2SURP, BSG, RPL29, EIF2B4, HSP90AA1, RPS2, ARL1, RPS24, RPL31, TSC2, ARMCX3, RAI14, ERCC6L, STK38, SLC25A6, SLC26A6, CEP290, VCPIP1, GPRIN1, WFS1, RPS26, IARS2, ARFIP2, SLC12A7, SYAP1, STAT1, SPAG5, KIF15, HSP90AB1, NSDHL, R3HDM1, C11orf98, COIL, KNOP1, TYK2, RPS25, CCDC88A, GNL3, CBARP, CLINT1, ATAD3A, ZC3H11A, MCCC1, TJP1, ITGB6, ATP5MF, DOCK7, HSPA8, BBX, EPB41L3, KPRP, SLFN11, ATG2B, KIAA0319L, DVL3, HSPA1B, EIF5, WDR44, RPS18, TANC1, FAR1, FNDC3A, CHMP2B, AAMDC, TSR1, RAB11B, SNX1, HK1, BRD7, TTK, AMOT, ADAMTS1, PDLIM5, CHD8, ANXA2, ATP2B1, GTF2H1, SLC25A5, ERBIN, CHML, EMD, ABCF2, ESYT1, CCT8, CCDC59, NCAPG2, RPL26L1, FKBP4, HEATR5B, RANBP2, GART, SRP9, PRP4K, RPS9, TTF2, MRPL14, SYNE1, SLC4A7, RBM26, RNF213, IRS4, RRBP1, RPL28, IPO9, DGKE, IFIT5, ANKRD11, KLC1, TBC1D15, SEC24B, DPYSL4, KIF14, HSPA9, MPRIP, UBE4A, SEPTIN7, RPL19, PCBP2, ITGB1, AKAP12, TIMM50, CALCOCO1, GNL3L, JAK1, DDX54, MYH9, BTAF1, HAND1, ANKRD17, PTDSS1, MAGED2, ENO1, ARL6IP4, RAPGEF6, PRDX1, HDLBP, PCNP, PDCL, PDE4DIP, RALBP1, TUBA1A, KIF7, SNX9, PLEKHA1, ZC3HAV1, SUCLG1, MCM3, PNPLA6, SEC62, PCCA, SGPL1, SEC16A, SSR1, UBAP2L, DMD, ESPL1, SLC19A1, RPL24, UFL1, MTX3, RAB29, ARFGEF2, RAN, ADD3, PEX13, PRKD3, ANKRD50, ARL6IP5, HSPH1, NAT10, WIPI2, RPL27A, JUP, DHX29, RPL23, ATP5F1A, GNL2, NECTIN2, EXOC2, TACC1, ARHGAP1, FASN, ACACA, SF1, NUCLEOLIN, HSPA6, CEP170, DNAJB6, ARRB2, CRYBG3, SLITRK5, RUFY1, OCRL, C2CD2, TIPRL, UPF1, EIF4ENIF1, JPH1, GOLGB1, CALD1, RANGAP1, DNAJC7, PRKCD, BOP1, VPS13C, MACO1, ASNS, PRC1, TUFM, TRMT10C, NDC1, LTN1, TMA16, BLTP3B, EIF4B, FUNDC2, POLD3, USP15, NCOR1, PIP5K1A, PLD6, TOMM70, RSBN1L, STIM2, GORASP2, RICTOR, PCNT, SLC25A13, VPS54, IPO7, GAK, RABGAP1, RPL6, MICAL3, EZR, CYB5B, BCL2L13, GTPBP4, SMG7, SMC2, DDX41, IGBP1, NUMB, RIOK1, EPB41L5, WDR77, PPFIA1, NISCH, FARSA, SLC12A2, NOC3L, GIGYF2, UNC13B, DHCR7, TSC1, DNM1L, NAP1L1, MED1, MB21D2, EPB41, EEF2, RPS3, NOP58, PLCH1, IRS2, TNRC6B, XRN1, C2CD5, RPL13, TOP1, STK39, GTF2H2C, ARF1, RCC2, RPL17, LTF, PC, TIMMDC1, RHOT2, AUP1, SURF6, EHBP1, LAS1L, SYNE2, OSBPL6, PIK3C2A, HBS1L, VANGL1, SH3PXD2B, SNX2, UNC45A, CAMLG, MYO5A, SH3RF1, SYNJ1, MYCBP2, CTNND1, RAB2A, ACACB, RPL11, SLC7A5, NIFK, ANKHD1, RAB10, C1orf35, SBF2, RTN4, ZNF281, RNF123, WDR41, SRRM1, ZNF598, CWF19L2, MSH6, ERC1, TBC1D4, BCOR, HGS, DOCK11, LMAN1, RAD50, EIF4G2, YWHAE, MCAM, NUFIP1, MTMR1, VDAC2, PLEKHA5, NFXL1, RAB11FIP5, LETM1, USP32, DLG1, SUGT1, RPS11, C9orf72, FANCI, VCL, ACTG1, PRPF8, OSBPL11, EPS15L1, GOLGA5, LRRC59, RPS29, PCBP1, MAVS, XPO1, PHGDH, H1-4, DHCR24, MTFR1, AGK, HSPA4, SRRM2, MON2, SND1, ERC2, LRPPRC, ACSL3, FRG1, RDX, AGTPBP1, BICD2, VAPA, PLEKHF1, DIAPH3, RPS6, PEX11B, SSRP1, IRAK1, TTC28, MCL1, NUDC, FLNA, SRPRA, CDK5RAP3, GULP1, NTPCR, EXOC3, ABCC5, EEF1G, ARHGEF12, BNIP3, PGRMC2, PGRMC1, GPRASP2, NCAPD3, SLC30A1, CRK, CRKL, MYO1E, RPL7, SFSWAP, TRIO, SLIT2, CSE1L, RACK1, SEC61A1, EXOC1, LYAR, RPL8, RPS17, APBB1, MIGA1, PCNA, WDFY3, GTF3C2, SPICE1, POLD1, EIF5B, RPS15A, UPF2, ZNF318, NOP16, NME2, RPS23, TOMM20, HELLS, NUP155, MAP1B, ANKS1A, SLC25A46, ACAP2, CT45A2, CEPT1, STIM1, MUC19, VPS13B, PHLDB2, SLK, PALD1, FTSJ3, HELZ, CYLD, HSP90B1, RPS27A, RIF1, AFG3L2, AKAP9, COXFA4, MICU1, CORO1B, LARP1, ZYX, CHERP, NOC2L, RPS7, BAX, TP53BP2, TBC1D10B, LUC7L3, USP10, HLCS, PEX3, AKAP13, SLC25A11, NOP9, RPS8, DCTN1, ATP1A1, ANKLE2, AHNAK, OXA1L, SNRNP200, SMCR8, YTHDF2, HACD3, KPNA2, MYO6, ATP2A2, CHD4, RAP2C, GPAM, MTARC2, DSP, MTX2, UBTF, PKN2, FERMT2, TTF1, CPD, H1-10, RPS27L, SLC38A2, BCR, PLA2G4A, AGAP1, ATP5F1C, ETFA, RPS20, PEX1, CLCC1, ZBTB1, TMCC3, SCRIB, PIBF1, POLR2B, ELOA, UBAP2, H4C1, SBF1, UBE2O, POLR1E, AGAP3, HACL2, TMX1, ZMYM1, DVL2, DDX17, DNMBP, VDAC3, EXD2, DENND4C, PTPN1, DDX47, STIP1, RRP1, RAB3GAP1, RASAL2, PDLIM1, LYPLA2, SDAD1, UTRN, DPM1, POLR2A, ESF1, POLA1, RPL34, GTF2I, AKAP17A, MYO1B, DCD, ADD1, ZCCHC17, RHOT1, RPS12, RAB11FIP2, MDN1, UACA, PI4KA, GCN1, CCDC186, RAB1A, HK2, RPS27, ESYT2, ATAD1, EEFSEC, HNRNPK, NOL9, FKBP8, DENND5B, TBR1, RBSN, GOLGA4, PRKDC, PREB, SPAG9, MAGED1, SERBP1, CDK11B, UTP20, AFDN, MRPL34, NOP56, SAR1B, NOM1, SNAP29, INPP5F, CACYBP, NKAPD1, SYCP1, FHOD1, NSA2, SEC24A, TTC3, LUC7L2, TCOF1, RPS13, MTDH, CDK12, SPART, TLN1, PDZD8, IDH2, TBL2, TEX2, OSBPL9, CHD7, EIF4G1, FAF2, TECR, H1-0, ACBD5, DDX3X, FAM184A, RAPH1, RPN1, SEC61B, MYO10, THOC2, KPNB1, RPL37, PRDX3, SLC6A15, EPB41L2, MYO9A, PTPN13, VPS13D, NOTCH2, SEC23IP, MRE11, CDK5, GPATCH8, AKAP1, USP9X, EXOC4, NUP153, PIP, LTV1, COPA, MICU2, ATPAF1, UBR1, MACF1, YKT6, RPL37A, TUBA1B, MYO9B, DDX52, DDX18, TPR, ARGLU1, ARFGAP1, KIF5B, KTN1, STMN1, XPOT, OSBPL8, CENPF, HCFC1, TXNL1, MRTFB, SLC38A1, NUMBL, AP2B1, LRRC57, SON, ANKRD26, CEMIP2, ANO10, CDC42BPA, RPL27, LRBA, H3C1, ASPH, ROCK2, UBE2M, OCIAD1, CTTN, TOMM22, SMC4, IPO5, VAPB, UBXN4, IMMT, CCDC47, EXOC5, C2CD2L, SLC33A1, ERCC4, OSBPL3, TUBB4B, RPL36AL, ROCK1, ATP5F1B, PHF8, PEX14, RPL38, SLC1A5, RPS4X, CEP350, NUMA1, MTHFD1, PRRC2C, SPOUT1, DST, RABL6, RBM27, RPL26, TBC1D2B, CCDC43, SF3B1, RAB6A, RAB11FIP1, CDC37, FAM91A1, HSPD1, DDX24, TMEM33, GOLGA2, TUBB, WDR3, RPL22, DOCK6, CNP, GEMIN5, EIF5A, RABL3, TACC3, MAOA, CAD, NF1, PRPF40A, ARMC10
Column: elife-45916-supp3.xlsx-Rab6_QL-Gene_NAME

Genes (1002): WDR41, DIMT1, TOR1AIP1, TRIP11, COG3, SLC25A3, FKBP4, C2CD5, SLC4A7, ADAMTS1, APBB1, SPAG9, NIFK, LNPEP, ASNS, PRDX3, HNRNPD, HNRNPU, SEPTIN7, NUMA1, SPAG5, CISD2, RACK1, MIA3, CACYBP, RPS3A, SH3D19, MCCC1, SLU7, RAB11FIP5, CDKAL1, NTPCR, RBM26, LTV1, OGT, GAB1, TTC3, HYOU1, PAICS, CBL, KDM3B, SERPINB12, LAS1L, WDR44, EPB41L5, PDLIM5, VAPA, EIF3B, UBAP2L, CEP170, OSBPL3, UBE4A, AKAP17A, CNTRL, CKAP4, ADD3, DDRGK1, RPL29, PES1, IRS4, ARHGAP35, SLC12A2, SEC62, VPS13A, NOP58, NF1, FLNB, ALMS1, RPS8, CALD1, DDX41, FAM171B, PEX13, GOLGA5, BAX, ZYX, NONO, SALL2, KDM3A, ARHGAP21, RNF213, PHF8, ELP1, CYB5B, MAP1B, STMN2, NUCLEOLIN, ARL6IP4, EXOC2, AKAP1, GDAP1, DAXX, NDC1, FTSJ3, NASP, PRPF40A, FHL1, POR, SLK, UNC13B, DPM1, TTK, HSPA9, TCOF1, OSBPL9, RPL8, RPL32, ARL6IP5, STEEP1, EIF4G1, ETFA, SPDL1, RABL6, SEC24B, CLINT1, CSE1L, FANCD2, CLU, TAOK2, WDR77, PAPOLA, SMC1A, SH3RF1, DDX3X, SEMA4C, EIF4G2, SLC38A2, UBA1, VCL, H1-10, GTF2H1, ANKLE2, MAGED2, VANGL1, TANGO6, AARS1, GART, FHOD1, HGS, SBF1, DVL3, RPL34, RNASEL, BRCA2, CEP78, AFDN, RASAL2, CKAP5, THOC2, H1-4, STT3B, GNL3L, POLD1, ERC1, SLC38A1, JPH1, BOP1, RPS16, TBC1D4, AGAP1, DAB2IP, CHD6, SEC63, HSPA4, GOLGA2, CFL1, DOCK7, RBM39, NOL9, DLG1, CHD4, RBM27, RAPH1, RBM25, LIN54, SYNE1, DZIP3, ZFYVE16, RAB11B, RANBP3, MAP4, RPS24, TOX4, UTRN, RPL23, TMCC3, VEZT, HSPA8, DHX15, FAR1, NOC3L, STIM2, XPO1, CHD8, UBE2J1, MTHFD1L, DDX52, TMPO, FAM135A, SLC1A3, DHCR7, RPS14, RPL23A, RPL26, LEMD3, ELOA, UBXN4, TSC1, TCP1, AMOT, PTPN13, RPL36A, CFAP36, CAMLG, FAM114A2, ARHGEF12, PLEKHF1, AKAP13, SCYL2, BUB1B, PARP1, DTWD2, RPL13, OSBPL11, SLC3A2, TARS2, IRS2, MTFR1, SND1, EIF4ENIF1, LYPLA2, EEF1G, CHML, PCBP2, YTHDF2, EPHA3, EIF3A, HACD3, GPAM, TOP1, FLNC, CD2AP, EIF4G3, HUWE1, CNP, SLIT2, RPL27, PIP5K1A, HBS1L, HSP90AB1, PRDX1, XIAP, SF3B3, RPS15A, SRP68, RAF1, CPD, COPA, REPS1, ARFIP2, DDX54, AGAP3, C2CD2L, SEC16A, RAB3GAP1, BCAS3, UBE2M, SMCR8, SYNJ1, COPB2, FRG1, SLC30A1, PFN1, AKAP9, BRD7, MRPL14, MIEF1, KIF5B, DDX17, CLCC1, PIK3C2A, MYCBP2, PFAS, MTR, ACACA, IQSEC1, FAM91A1, ANKHD1, TLN1, HNRNPA1, RAI14, NKAP, CCDC59, LRRFIP1, TDRKH, CORO1B, RAP2C, SCAMP1, STMN1, HSPA6, DDX47, ALDH18A1, SCAF1, ZC3HAV1, RAB10, XRN1, SLC12A7, SGPL1, MTHFD1, MICU1, CWF19L2, GORASP2, RAB11FIP1, STX12, MYO10, RPL22, HSPD1, AHCTF1, LRRC57, PTPN23, IDH2, CEP350, TPR, SRRM2, MTX2, UTP20, RPL36AL, ATP2B1, TTF1, LYAR, UPF2, MICU2, TANC1, ACBD5, SLITRK5, PI4KA, CT45A2, ATPAF1, JAK1, PCNT, SMG7, SLFN11, RARS1, PCNA, DNM1L, RPL28, CDK11B, GIGYF2, TAB2, RPS9, DVL1, ASCC3, BSG, MRTFB, TXN, ACSL3, TACC1, SF3B1, PKN2, UNC45A, UBE2O, RPL26L1, POLD3, TCERG1, LPCAT1, KIF7, BCOR, VPS13B, USP33, PHF6, RAB1A, TANC2, IPO5, ERBIN, EFHD2, OSBPL6, ANKS1A, UACA, MAP7D3, MSH6, LRBA, LYZ, PLD6, LSG1, PGRMC2, RPL11, SF1, HDLBP, LUC7L2, SPEN, ARHGAP1, NAT10, LRTM3, KPNB1, ABCF1, DBNL, TTC28, EMSY, GULP1, CNOT1, DSP, NUP155, MYO1E, ABCC5, PCNP, ENO1, KTN1, MYO6, RCC2, NCAPG, RAB7A, NUP153, EIF5B, PCCB, PDXDC1, PDZD8, SCFD1, NAV1, BIRC6, RBFA, RPS26, GARRE1, USP9X, MTARC2, C2CD2, USP32, PTPN1, PEX19, U2SURP, TES, BTAF1, KNL1, DOCK6, PPP6R3, NECTIN2, RPS3, CAD, YWHAE, VPS13D, TUBB, RPL3, GPRIN1, TTC1, GEMIN5, BAG3, NOTCH2, RAPGEF2, MIGA1, N4BP1, EIF4H, KIDINS220, PRRC2C, GNL3, SMC2, SLC19A1, SLC25A11, ATG2B, YKT6, SNX1, TP53BP2, MTDH, HSP90AA1, EXD2, PPP1CC, ATP1A1, GTF2I, SLC25A13, ERCC4, TUBA1A, SEC24A, CRYBG3, PCBP1, SNAP47, SERBP1, ATP2A2, MAP4K4, TYK2, OCIAD1, ALDH3A2, TMCC1, LARS1, HAUS6, PPFIBP1, LMAN1, NISCH, ZNF281, USP5, AHCYL1, SLC25A5, ADD1, RRP1, NME2, TOM1, DENND4C, FANCI, CAMSAP2, MACF1, RPL37A, PALD1, LUC7L3, MARCKS, GAK, CCDC47, SSRP1, SLC6A15, CDK12, XPOT, ARPIN, PICALM, TJP1, CEP85, ALDH1B1, SFSWAP, TUBB4B, EPRS1, FNDC3A, SAP30BP, WDR3, PDCD5, SMARCA4, FUNDC2, DMD, XPO5, RPL36, CCDC43, PRR11, EPB41L3, MTX3, USP7, KPRP, DNAJC1, PRPF6, TBC1D10B, DIS3, TMEM87A, C9orf72, R3HDM1, ROCK1, GGA3, PLEKHA5, CANX, CNN2, FLNA, EIF2AK3, OSBPL8, YEATS2, PC, HNRNPK, SCAMP3, EZR, SLC25A46, RNF214, IARS1, PIK3R4, RPS11, CTNND1, MRPL34, AGK, NKAPD1, ZBTB1, FAF2, GPAT4, TFRC, RBSN, ESPL1, RAB3GAP2, GAPDH, GCN1, G3BP1, WWOX, CLMN, H1-0, CTTN, PIP, RPS20, MCCC2, NUMBL, DNAJC7, EHBP1, ACACB, ESYT1, CCT5, DNA2, SUCLG1, PCCA, DDX27, RHOT1, SYCP1, LBR, PPIB, CEP97, COPG2, METTL13, ZC3H7A, VAPB, CDC42BPA, MPRIP, SLC33A1, RHOT2, GCC2, SSR1, TAGLN2, NBR1, RRBP1, NRDE2, MRPS12, GOLGB1, HELLS, USP15, MCM3, HACL2, SGO2, DSC2, ARL1, ZBTB33, MCAM, RPS6, ACTG1, HEATR3, CKB, ITGB6, ECD, VDAC2, AURKAIP1, NUP214, NCOR1, AHNAK, ERAL1, RPS12, RPL35, TMEM33, RPL7, ANKRD26, STK38, RPS2, CACHD1, TNRC6B, CYLD, DOCK11, LTF, TJP2, GPRASP2, MYO5A, RPL10, ROCK2, SCYL1, HLCS, PNPLA6, EP400, PLEKHG4, SPICE1, AP3D1, PPIG, RAD50, NOC2L, ZC3H11A, UPF1, CYB5R1, RPL19, AUP1, H3C1, WASHC2A, RPL27A, ARGLU1, NOP56, SCRIB, TOMM70, SMAD3, SLC25A1, PABPC1, ESYT2, ANKRD17, VAMP3, RAB29, TUBA1B, RPS27, RPL7A, RAB6A, EPS15, RPS18, FAU, COXFA4, BCR, DPYSL4, KIF11, RPL38, RRP12, TMF1, CEPT1, ZNF598, PEX14, RIOK1, MAOA, DENND4A, SURF6, PGRMC1, HELZ, RSBN1L, PSMD1, SMC4, STAU1, LARP1, HMOX2, PEX1, DHX9, LTN1, RPS4X, SRP72, PRKCD, HSPA4L, PYGL, DYNC1H1, AGTPBP1, AAK1, H1-2, CRKL, DLGAP5, NFXL1, GPATCH4, UNC5B, SLC7A5, PEX11B, DST, EEF2, TRIO, ANK3, PTK2, RIF1, STIP1, SLC25A6, USP30, RPS27L, LRPPRC, PHACTR4, ANO10, EIF3C, DIAPH3, PRKD3, GPATCH8, MTMR6, ZCCHC17, PLA2G4A, CHERP, POLR2A, RPN1, WDR6, GTF3C1, AGFG1, PRPF8, NPLOC4, CYFIP2, DDX24, CDK5, SUGT1, RABGAP1, PRKDC, NAP1L1, PREB, MAVS, TIPRL, TECR, DHX16, GNL2, SNAP29, MFF, ATP5F1B, ITGB1, SEPTIN9, SON, TEX2, BCL2L13, INPP5F, MTMR1, RPL18, CDK5RAP3, BPTF, MON2, EPS15L1, PPFIA1, PPIA, INPPL1, LARP4, SRPRA, WFS1, NOP16, RUVBL1, IGF2R, MCL1, CENPE, RPL17, CSDE1, PDCL, RNF123, PDLIM1, MYO9B, ZNF318, HK2, RPL6, TXNL1, NDE1, TIMM50, RPL4, SEC61B, EXOC5, UBAP2, AHNAK2, LDHA, CCT6A, UBTF, WIPI2, RPS29, ATXN2, VCPIP1, IRAK1, GAPVD1, SNRNP200, SH3PXD2B, HK1, RPS25, TACC3, SYNE2, ST13, HNRNPH1, EIF2B4, HSP90B1, HSPA5, LRRC59, SLC16A1, PRC1, CHD7, HCFC1, RANGAP1, ATP5F1C, C11orf98, EXOC1, BBX, FMNL3, NDUFAF4, RABL3, CBARP, STX5, TSC2, NCAPG2, DYNC2I1, HSPA1B, DCP1A, SRPRB, PRSS3, SDAD1, SSR4, HSPH1, ZMYM1, PEAK1, SEC23IP, MED1, RPS13, KIAA0319L, MAGED1, STAT3, LLGL1, ABCD3, EXOC3, EXOC4, TBC1D2B, ATP5MF, IARS2, ANKRD11, CPT1A, PTDSS1, RPL5, C1orf35, ARFGAP1, RAPGEF6, TTF2, USP10, RANBP2, EIF5, RPS5, EMD, TUFM, SLC26A6, CCT4, IPO7, VPS13C, KNOP1, CCT8, AIFM1, MRE11, NUDC, KIF14, ARMC10, DSG2, EPB41L2, FKBP8, SPART, RAB11FIP2, TIMMDC1, JUP, PLS3, TGM3, STIM1, RPS23, RPAP3, CENPF, GOLGA4, CPSF3, FERMT2, MTARC1, ACAT1, MYBBP1A, RAB2A, CCDC88A, NUMB, EIF4A1, NOM1, COPB1, RAN, SRRM1, ATXN2L, CISD1, NCAPD3, SAR1B, TBR1, ARF1, MYO9A, RTN4, ANXA2, RALGAPA1, RAP1GDS1, CC2D1A, RPS27A, CLUH, EIF5A, SLC6A8, TMX1, POLR2B, NSDHL, EPB41, TOMM22, TAOK1, SNX2, CTPS1, DHX29, FASN, PRP4K, PLCH1, PLEKHA1, KPNA2, PHGDH, IFIT5, CNN3, TMA16, SNX9, AASDHPPT, LETM1, BRAP, SEC61A1, RDX, TBC1D15, TMEM135, DGKE, IGBP1, ITSN2, ASPH, AFG3L2, GTPBP4, DDX18, VPS51, MYH9, ARRB2, MDN1, EEFSEC, PIK3C2B, EIF4B, PHLDB2, OCRL, AP2B1, DVL2, ACBD3, VRK2, TBL2, KIF4A, STK39, RPL24, AKAP12, ATAD3A, CIP2A, CAAP1, CRK, RRP1B, PRKAR2A, PRPF3, ERCC6L, SLC1A5, RALBP1, SYAP1, DCD, ARMCX3, SART1, MACO1, RPL21, ATP5F1A
Column: elife-45916-supp3.xlsx-Rab6_TN-Gene_NAME

Genes (858): HDAC5, CPSF3, CRKL, CYP51A1, CDC42BPB, EXOC2, HSP90AB1, JAK1, PEX3, RANBP3, HSPA1B, PHLDB2, TAF1C, JPH1, GPAM, BCL2L13, EIF4G2, C2CD5, ALDH18A1, ATAD3A, LYPLA2, SNAP47, CLINT1, DIS3, TLN2, PYGL, FKBP8, RHOT1, EPS15L1, TUBB, EIF4B, EXOC4, RPS18, ATP5F1A, SLK, AAK1, RHEB, OLA1, PEX19, MAVS, PLEKHA1, H2AC14, RPS2, DENND4A, FNDC3A, WIPI2, VCPIP1, RRP12, RNF123, PLEKHA5, USP7, TFRC, NTPCR, RPL27A, NUCLEOLIN, HCFC1, TP53I11, MAP4K4, CEP170, SLITRK5, PIKFYVE, CYB5R1, TOR1AIP1, RPS27L, PRPF8, MIA3, PHF8, SCRIB, SCAMP1, MTDH, ACACB, RPS16, RAPH1, CDV3, UTP20, NUP214, FHOD1, WDR77, PCBP2, PPIB, SLC30A1, CKAP4, GRK2, LYAR, ELP1, NUDC, NOM1, C1orf35, DHRS7, RPL37A, EMSY, RAB6A, TCOF1, MAP1B, RAPGEF6, SLC19A1, STK39, SYNJ1, KIF14, PDLIM5, SLC25A3, CC2D1A, AP2B1, TUT4, PCBP1, EPS15, ABCD3, ZNF598, RHOT2, SLC38A2, CKB, SYAP1, LRRC57, IPO5, AHSA1, RABL3, EZR, RPL38, BUB1B, EFHD2, STIM1, ACAT1, MSH6, RPL22, WNK1, C11orf98, AGAP3, COPG2, TEX2, DDRGK1, BPTF, GGA3, HSPA4, EIF3A, TMCO1, ELP4, DDX54, DVL2, PGRMC1, GART, ATP5F1B, KDM5A, LSG1, H1-4, GAK, GAB1, ARL1, SLC3A2, ABCC5, HSPA6, FANCD2, EI24, VPS13B, MTFR1, CKAP5, RAB10, DST, MYO9A, UBE2M, APBB1, NAP1L4, STX5, CCT6A, CENPF, NOP56, GORASP2, SEMA4C, KPRP, MACO1, ANXA2, LRBA, HSPA5, DDX18, DAB2IP, USP10, RRBP1, TXNL1, PCNT, GPATCH4, ANKRD26, SYNE2, TP53BP2, RPL10, CHD4, HK1, UBE2J1, DSC2, PHGDH, CCT8, BAX, MCAM, AKAP1, RPL18, EPB41, EMD, HGS, RPL17, TIMM50, MCL1, HUWE1, CYB5B, GEMIN5, ASCC3, WWOX, RAP2C, XPO1, FLNB, GCN1, WDR7, SPICE1, NUMBL, TBR1, NOL9, METTL13, CHMP5, TDRKH, SLC12A2, DPM1, MTMR3, TSC2, OSBPL8, ALDH1B1, BCAS3, RPAP3, DBNL, KIAA0319L, TIMMDC1, RANBP1, HDLBP, RAD50, DNM1L, ARGLU1, CNOT12, RRP1, RPL34, STEEP1, DHX9, PRRC2C, COPB1, PTDSS1, RAB3GAP2, RALGAPA1, MCM3, RPS12, MRE11, IPO7, ETFA, UNC45A, KIDINS220, EEF2, DDX46, AMOT, MDN1, VPS54, RPL24, RPL6, MFF, BCR, MRPL34, LRRFIP1, TMEM87A, IRS4, SLC25A5, EIF2B5, RPS23, VCL, ATP2B1, ZC3HAV1, VPS13C, PHF6, SLC25A6, PTK2, RPL23, NUP153, PFN1, VAPA, VAMP3, TANC2, PRSS3, SON, HBS1L, EXOC1, HACD3, CNP, DBN1, TMEM109, IMMT, LDHA, SNAP23, H1-0, RBM26, ACACA, WDR6, RPL26, MYO1E, PLS1, EPB41L3, TIPRL, ELAC2, MAP4, INPP5F, ARMCX3, ANKRD17, SRRM1, EIF4ENIF1, HAUS6, TBC1D15, FAM91A1, DSP, ARPIN, CIAPIN1, MYO6, STAT1, RPL23A, ATP5F1C, RICTOR, GPAT3, TLN1, PDXDC1, GOLGA2, MTARC2, ATXN2L, PIK3C2B, WDR41, FUNDC2, NRDE2, ARL3, DHX29, SLC7A5, DNAJC16, TANC1, SYCP1, EPHA3, H1-10, STT3B, RAB13, RAI14, RPL36AL, EIF5, PTPN13, SEC61A1, MYH9, GIGYF2, DNMBP, SRRM2, UTRN, RANBP2, GPRASP2, PRKDC, MICU2, PSEN1, FHL1, MTMR6, N4BP1, CDK12, NONO, ALDH3A2, DMXL1, CISD1, DOCK7, ARHGAP21, VKORC1L1, ESYT2, EGFR, DYNC1H1, SCYL1, SSRP1, SNRPE, SLC33A1, MICU1, RAB3D, NRAS, GARRE1, SYNE1, BLTP3A, PPFIBP1, RPS3A, TEX264, YKT6, FRG1, TTK, DIMT1, RPL11, DNAJB6, CPD, LARP4B, CTPS1, NOTCH2, MUC19, PTPN23, EXOC3, PALD1, SLC1A5, TAGLN2, HSP90AA1, HSPD1, BBX, ATXN2, SRPRB, NCAPH, XPOT, DIAPH3, TECR, DYNC2I1, CEBPZ, VDAC2, ADD3, ZBTB1, GCC2, ARFGAP1, EPB41L2, DHX15, POLR2B, SLIT2, FAU, PRKCH, AKAP12, C2CD2L, AARS1, CDC42BPA, RIOK1, PC, RUFY1, AGTPBP1, NAP1L1, ARF1, CPT1A, ITGB1, ARF4, UBA1, TUFM, SLC12A7, RPS8, GNL3L, SPEN, ERBIN, MCM4, PRKAR2A, PLCH1, PRPF40A, SSR1, KTN1, PI4KA, MTHFD1L, AHNAK, CD2AP, DVL3, TOP1, SH3PXD2B, CNN3, C17orf75, HM13, SLC4A7, PPIG, MAGED1, SRP68, MAOA, EIF4H, STAT3, SH3RF1, NDC1, ACBD3, MACF1, CEMIP2, TOMM20, RPS27, SCYL2, PPP1R12A, SNX1, MTHFD1, ITGB6, SLC30A6, GOLGA5, RPL36, TUBA1B, TRIO, EIF4G3, CIP2A, CSDE1, PRP4K, EPB41L5, RAN, NCAPG2, R3HDM1, RPLP0, MYO10, PTPN1, IARS2, PDCD5, AAMDC, RPL32, SEC24B, WDR44, ANKS1A, AVL9, ACTG1, POLD1, TAB2, TCERG1, MYO9B, TRIP11, RABGAP1, EIF5B, AKAP9, SEC24A, GPAT4, SDAD1, FASN, CAD, UPF1, ZC3H11A, CORO1B, OSBPL9, HACL2, SERBP1, RPS24, RPL35, RPL19, MCCC1, DLG1, IFIT5, GPRIN1, NF1, MARCKSL1, SEC61B, AASDHPPT, EPG5, CCDC88A, PRPF6, CBL, RPS27A, RPL26L1, RPL28, LRRC59, TAOK2, GAPVD1, ROCK1, CLGN, KIF5B, AP3D1, SGPL1, AFG3L2, MRPS12, MRTFB, PLEKHM1, RPS3, NUMA1, PLD6, UBAP2L, POLR2A, SMC1A, SLC6A15, ATP2A2, DDX52, SLU7, CHML, SURF6, RPL27, PPP1CC, NHLRC2, SEC22B, GOLGA3, TARS2, UFL1, CAMLG, CEP350, ALMS1, PRDX3, RAB11FIP1, PAPOLA, ATG2B, ROCK2, ANKRD11, ZC3H7A, ZNF281, DHCR7, ELOA, PGRMC2, EIF2AK3, WDR91, AHNAK2, VPS13A, THOC2, LARS2, CEPT1, MYCBP2, OCIAD1, CANX, NEK4, RAB11FIP5, SBF1, CUL4B, FMNL3, CEP78, LTN1, ACSL4, NUP155, TNRC6B, STMN1, FLNA, RPS14, TOX4, PREB, RBSN, KPNB1, OSBPL6, RPS26, PDCL, OSBPL3, CNN2, NCK1, LDHB, UBAP2, VPS13D, UACA, HMOX2, WDR3, PKN2, LBR, SPCS2, TUBB4B, IRAK1, TTF2, ABCF1, NAT10, RAB3GAP1, RASAL2, CBARP, SUGT1, TMX1, AKAP17A, UNC5B, RABL6, RPL29, RSBN1L, SGO2, LARP4, SPAG9, AFDN, HNRNPA2B1, UNC13B, ARL6IP5, OCRL, PEX11B, TTF1, FANCI, RPS4X, PCCA, TNIK, SEC16A, GNL3, ERCC6L, CHMP2B, HNRNPU, RPS9, RPS6, GNL2, LLGL1, CORO7, SLC38A1, ARHGAP35, UBE4A, FLNC, RAB11B, ERC1, LRPPRC, ARHGAP1, ACTN4, PEX13, POR, AGK, RPS20, DDX24, ABCF2, RPL13, UBXN4, AP3B1, STIM2, STMN2, SLC5A3, USP15, BTAF1, NCAPD3, HSPH1, PARP1, TSC1, RAB5A, RPS19, IGF2R, RAB7A, NEK9, CDKAL1, AP2A1, FERMT2, DDX27, MIGA1, RPS29, ADD1, SMC4, BOP1, AURKAIP1, CISD2, MON2, VPS51, CALD1, CTTN, TACC1, ACSL3, CLCC1, USP30, DSG2, SLC26A6, RPS15A, HSPA4L, GOLGB1, ZFYVE16, ANKHD1, USO1, MTX3, PELO, RAB29, DVL1, CTNND1, SEC63, MARCKS, PLA2G4A, SNAP29, USP5, CRK, DCD, PNPLA6, H4C1, UBIAD1, SAR1B, SEC23IP, DTWD2, RAB1A, RPS5, DAXX, SF3B1, SLC1A3, CACYBP, CHMP7, RPL36A, PRKD3, SPART, ATP1A1, VAMP7, TMF1, NUMB, GOLGA4, FTSJ3, SNRNP200, RPS11, PRDX1, APP, ANKLE2, PHACTR4, DDX3X, NAV1, NFXL1, RACK1, TBC1D5, EIF4G1, VAPB, LARP1, OSBPL1A, CRYBG3, USP32, LETM1, NOC3L, HLCS, PRRC2A, RTN4, ARFIP2, TMEM131, HK2, HSPA8, SRPRA, TTC28, NSDHL, SCAF1, RRP1B, NOC2L, LEMD3, PDLIM1, RPL21, ANK3, TMPO, GGT7, RPL8, IARS1, EMC8, XRN1, GAPDH, AP3S1, ADAMTS1, RNASEL, ANKRD50, OSBPL11, ARMC10, SND1, TOMM70, ANK2, ZYX, RPS13, MYBBP1A, SEC62, PDZD8, IQGAP1, TPR, HSP90B1, SCYL3, SMCR8, VEZT, EPRS1, CNOT1, ARHGEF40, PPFIA1, HELZ, PLEKHF1, ESYT1, FAM171B, NUDT5, MAP7D3, NISCH, ANKRD27, ENO1, DENND4C, SMG7, CDK5RAP3, CEP192, CHD8, TBC1D2B, TYK2, NOP58, MAGED2, U2SURP, PEX1, PIK3C2A, SYNJ2, TBC1D10B, AGAP1, KNOP1, SNX14, RPS25, NME2, CCDC43, SRP9, EXD2, EHBP1, CCDC47, H3C1, ZMYM1, FAF2, TTC3, TCP1, SMPD4
Column: elife-45916-supp3.xlsx-Rab7_QL-Gene_NAME

Paper: PMC6639074 (part 2 of 7)
